Paper: PMC9050356
Source: Rummagene, which extracts columns of genes from supplementary tables. Genes are given as human symbols even where the study used another organism, and not in the table's order.

Column: Table6.csv--Gene
Caption: Click here for additional data file
Genes (29): AKT1, AR, CASP3, CAT, CTSK, ESR1, FGF1, FGFR1, FGFR2, GSK3B, IGF1, IGF1R, IL2, LCN2, MAPK1, MAPK14, MAPK8, MET, MMP13, MMP3, PGF, PIK3CG, PLA2G2A, PLAU, PPARG, SOD2, SYK, TGFBR1, TGFBR2

Column: Table1.csv--name; Table1.csv--shared_name; Table5.xlsx-Sheet1-Unnamed_9; Table4.XLSX-Sheet1-Term; Table3.xlsx-Sheet1-Unnamed_9; and 1 more
Caption: Click here for additional data file
Genes (60): ADAM17, AKR1C1, AKT1, ALB, ANXA5, AR, BMP2, BMP7, C1S, CASP3, CAT, CTSB, CTSD, CTSK, CYP19A1, DPP4, ELANE, ESR1, ESR2, F2, FAP, FGF1, FGFR1, FGFR2, GBA1, GSK3B, GSR, IGF1, IGF1R, IL2, LCN2, MAPK1, MAPK14, MAPK8, MET, MIF, MMP12, MMP13, MMP3, MMP7, MMP8, PADI4, PARP1, PGF, PIK3CG, PLA2G2A, PLAU, PPARG, PRDX5, PSAP, SERPINA1, SOD2, SPARC, SYK, TGFBR1, TGFBR2, TGM2, TPI1, TRAPPC3, TTR

Column: Table5.xlsx-Sheet1-The_detail_of_CX_compounds_targets_and_the_common_60_targets_of_CX_in_the_treatment_of_OA; Table3.xlsx-Sheet1-The_detail_of_CX_compounds_targets_and_the_common_60_targets_of_CX_in_the_treatment_of_OA
Caption: Click here for additional data file
Genes (174): ACP3, ADAM17, ADH5, AGXT, AKR1B1, AKR1C1, AKR1C2, AKR1C3, AKT1, ALB, ALDH2, ALDOA, AMD1, AMY1A, AMY1B, AMY1C, ANG, APCS, AR, ARF1, ARSA, AURKA, AZGP1, B3GAT1, BACE1, BAG1, BCAT2, BCHE, BLVRB, BMP7, C1R, C1S, C8G, CA1, CA12, CA2, CASP3, CASP7, CAT, CCNA2, CD1A, CDA, CDC42, CDK2, CDK6, CES1, CFB, CHEK1, CHIT1, CLIC1, CMA1, CPB1, CRAT, CSNK1G2, CSNK2A1, CTSB, CTSD, CTSK, CTSS, CYP19A1, DAPK1, DDX6, DHFR, EEA1, EGFR, ESR1, ESRRG, F10, F2, F7, FABP4, FABP5, FAP, FCAR, FGF1, FGFR1, FHIT, GALE, GATM, GBA1, GSK3B, GSR, GSTP1, HK1, HMGCR, HNF4G, HSP90AA1, HSPA8, IGF1R, IMPA1, IMPDH2, INSR, ISG20, KDR, KIF11, KIF5B, KYAT1, LCN2, LDHB, LGALS7, LGALS7B, LPA, LTA4H, LTF, MAOB, MAPK10, MAPK14, MAPK8, ME2, MIF, MMP13, MMP3, MMP7, MMP8, MTAP, MTHFD1, NMNAT3, NOS3, NPR3, NQO1, NR1H2, NR3C2, OTC, PADI4, PAH, PAK6, PAPSS1, PCK1, PDE3B, PDE4B, PDE4D, PDE5A, PDHB, PGR, PIM1, PLA2G10, PLA2G2A, PLAU, PLG, PLK1, PNP, PNPO, PPARG, PPIA, PPP5C, PRDX5, PRKACA, PSPH, PTK2, PTPN1, PYGL, QPCT, RHOA, RIDA, RNASE3, RNASE4, RTN4R, SELP, SHBG, SNRPA, SPARC, SRC, SULT2A1, TGFBR2, TGM2, TGM3, THRB, TK1, TNNC1, TPI1, TREM1, TTR, TYMS, UCK2

Column: Table5.xlsx-Sheet1-Unnamed_1; Table3.xlsx-Sheet1-Unnamed_1
Caption: Click here for additional data file
Genes (94): ADAM17, ADH1C, ADH5, ADK, AKR1B1, AKR1C1, AKR1C2, AKR1C3, ALB, ANXA5, APOA2, AR, BACE1, BCHE, BMP2, CA2, CASP3, CASP7, CCNA2, CDK2, CDK5R1, CES1, CFB, CHEK1, DHODH, DPP4, DUSP6, EGFR, EPHB4, ESR1, ESRRA, ESRRG, F10, F2, FABP7, FNTA, GC, GSTP1, HDAC8, HSD11B1, HSD17B1, HSP90AA1, HSPA8, IGF1R, ITGAL, JAK3, KDR, KIF11, LCK, MAOB, MAPK1, MAPK10, MAPK14, MAPK8, MAPKAPK2, MDM2, MIF, MMP13, MMP3, MMP8, MTHFD1, NQO1, NR1H4, NR3C2, PARP1, PDE4B, PDPK1, PGR, PIM1, PLK1, PNMT, PPARA, PPARD, PPARG, PPP5C, PRKACA, PTPN11, RBP4, RORA, RXRA, SEC14L2, SERPINA1, SHBG, SRC, STS, SULT2A1, TGFBR1, THRB, TNNC1, TRAPPC3, TTPA, TTR, TYMS, WAS

Column: Table5.xlsx-Sheet1-Unnamed_2; Table3.xlsx-Sheet1-Unnamed_2
Caption: Click here for additional data file
Genes (54): ADH1B, AKR1B1, ALB, ANG, AR, BACE1, BCAT2, BCHE, CA2, CASP7, CCNA2, CDK2, CFB, CFD, CHEK1, CSNK1G2, CTSB, CTSD, CYP19A1, DHODH, EGFR, EPHB4, ESRRG, F10, F2, GBA1, GC, GSK3B, GSTP1, HSD17B1, KDR, LCN2, MAOB, MAPK10, MAPK8, MAPKAPK2, MIF, NOS3, PAH, PDE4B, PDE4D, PDE5A, PGR, PIM1, PNP, PPARD, PPARG, PPIA, RXRA, SHBG, SOD2, SRC, SULT2A1, TTR

Column: Table5.xlsx-Sheet1-Unnamed_3; Table3.xlsx-Sheet1-Unnamed_3
Caption: Click here for additional data file
Genes (63): ADAM17, AKR1B1, AKR1C2, AKR1C3, AR, BACE1, BCHE, BMP2, CA2, CCNA2, CDK2, CDK5R1, CES1, CYP19A1, DAPK1, DHFR, DHODH, DUSP6, EPHB4, ESR1, ESRRG, F10, F2, GC, GSK3B, GSR, GSTP1, HSD11B1, HSD17B1, HSPA8, KDR, KIF11, MAOB, MAPK1, MAPK14, MAPK8, MIF, MMP13, NOS3, NQO1, NR1H2, NR3C2, PDE4B, PDE4D, PDE5A, PDPK1, PGR, PIM1, PLK1, PPARG, PPIA, PPP5C, PRKACA, PTPN1, RORA, RXRA, SELP, SHBG, SRC, SULT2A1, TGFBR1, TTR, WAS

Column: Table5.xlsx-Sheet1-Unnamed_4; Table3.xlsx-Sheet1-Unnamed_4
Caption: Click here for additional data file
Genes (109): ADAM17, ADH1C, ADH5, ADK, AKR1B1, AKR1C1, AKR1C2, AKR1C3, ALB, ANXA5, APOA2, AR, BACE1, BCHE, BMP2, CA2, CASP3, CASP7, CCNA2, CDK2, CES1, CFB, CFD, CHEK1, CRABP2, CYP19A1, DHODH, DPP4, DUSP6, EGFR, EPHB4, ESR1, ESRRG, F10, F2, FABP4, FABP5, FABP7, FNTA, GC, GSK3B, GSR, GSTA1, GSTP1, HDAC8, HSD11B1, HSD17B1, HSP90AA1, HSPA8, IGF1, IGF1R, ITGAL, ITK, KDR, KIF11, LCK, LTA4H, MAOB, MAPK1, MAPK10, MAPK14, MAPK8, MAPKAPK2, MET, MIF, MMP13, MMP3, NOS3, NQO1, NQO2, NR1H2, NR1H4, NR3C2, PARP1, PDE3B, PDE4B, PDE4D, PDK2, PDPK1, PGR, PIM1, PNMT, PPARA, PPARD, PPARG, PPIA, PPP5C, PRKACA, PTPN1, PTPN11, RBP4, REN, RORA, RXRA, SEC14L2, SERPINA1, SHBG, SRC, STS, SULT2A1, SULT2B1, TGFBR1, THRB, TNNC1, TRAPPC3, TTPA, TTR, TYMS, WAS

Column: Table5.xlsx-Sheet1-Unnamed_5; Table3.xlsx-Sheet1-Unnamed_5
Caption: Click here for additional data file
Genes (93): ABO, ADAM17, ADK, AKR1B1, AKR1C1, AKR1C2, AKR1C3, ALB, ANXA5, APOA2, AR, BACE1, BLVRB, BMP2, CA1, CA2, CASP7, CDK2, CES1, CHEK1, CYP19A1, DHODH, DPP4, DUSP6, EGFR, EPHB4, ESR1, ESRRA, ESRRG, F10, F2, FABP7, FNTA, GC, GSR, GSTA1, GSTP1, HNF4G, HSD11B1, HSD17B1, HSPA8, IGF1R, ITGAL, ITK, JAK3, KDR, KIF11, LCK, MAOB, MAPK1, MAPK14, MAPK8, MAPKAPK2, MMP13, NOS3, NQO1, NQO2, NR1H3, NR1H4, NR3C2, PDE4B, PDE5A, PDK2, PDPK1, PGF, PGR, PIM1, PLK1, PNMT, PPARA, PPARD, PPARG, PPIA, PPP5C, PRKACA, PTPN1, PTPN11, RBP4, RORA, RXRA, SEC14L2, SHBG, SRC, STS, SULT2A1, SYK, TGFBR1, THRB, TNNC1, TRAPPC3, TTPA, TTR, WAS

Column: Table5.xlsx-Sheet1-Unnamed_6; Table3.xlsx-Sheet1-Unnamed_6
Caption: Click here for additional data file
Genes (143): ADAM17, ADH1C, ADH5, ADK, AKR1B1, AKR1C1, AKR1C3, ALB, ANG, ANXA5, APOA2, AR, BACE1, BCHE, BLVRB, CA2, CASP7, CCNA2, CDK2, CDK5R1, CES1, CFB, CFD, CHEK1, CMA1, CTSB, CTSK, CYP2C9, DAPK1, DDX6, DHODH, DPEP1, DPP4, EGFR, ELANE, EPHB4, EPHX2, ERBB4, ESR1, ESRRA, F10, F2, F7, FABP3, FABP4, FABP5, FABP6, FABP7, FGFR1, FGFR2, FKBP1A, FNTA, GC, GM2A, GSK3B, GSTA1, GSTP1, HDAC8, HMGCR, HNF4G, HSD11B1, HSD17B1, HSP90AA1, IGF1, IGF1R, IL2, ITGAL, ITK, JAK3, KDR, KIF11, LCK, LCN2, LGALS7, LGALS7B, MAOB, MAPK1, MAPK10, MAPK14, MAPK8, MAPKAPK2, MDM2, MET, MIF, MMP12, MMP13, MMP3, MMP8, MTHFD1, NOS3, NQO1, NR1H2, NR1H3, NR1H4, NR1I2, NR1I3, NR3C2, OAT, PARP1, PCK1, PDE4B, PDE4D, PDE5A, PDK2, PDPK1, PGR, PIK3CG, PIM1, PLA2G2A, PLK1, PNMT, PNPO, PPARA, PPARD, PPARG, PPIA, PRKACA, PRKCQ, PSAP, PTPN1, PTPN11, RBP4, REN, RORA, RXRA, SEC14L2, SHBG, SORD, SRC, STS, SULT1E1, SULT2A1, SULT2B1, SYK, TGFBR1, THRB, TRAPPC3, TREM1, TTPA, TTR, TYMS, WAS, ZAP70

Column: Table5.xlsx-Sheet1-Unnamed_7; Table3.xlsx-Sheet1-Unnamed_7
Caption: Click here for additional data file
Genes (251): ABO, ACP3, ADAM17, ADH1B, ADH1C, ADH5, ADK, AGXT, AKR1B1, AKR1C1, AKR1C2, AKR1C3, AKT1, ALB, ALDH2, ALDOA, AMD1, AMY1A, AMY1B, AMY1C, ANG, ANXA5, APCS, APOA2, AR, ARF1, ARSA, AURKA, AZGP1, B3GAT1, BACE1, BAG1, BCAT2, BCHE, BLVRB, BMP2, BMP7, C1R, C1S, C8G, CA1, CA12, CA2, CASP3, CASP7, CAT, CCNA2, CD1A, CDA, CDC42, CDK2, CDK5R1, CDK6, CES1, CFB, CFD, CHEK1, CHIT1, CLIC1, CMA1, CPB1, CRABP2, CRAT, CSNK1G2, CSNK2A1, CTSB, CTSD, CTSK, CTSS, CYP19A1, CYP2C9, DAPK1, DDX6, DHFR, DHODH, DPEP1, DPP4, DUSP6, EEA1, EGFR, ELANE, EPHB4, EPHX2, ERBB4, ESR1, ESRRA, ESRRG, F10, F2, F7, FABP3, FABP4, FABP5, FABP6, FABP7, FAP, FCAR, FGF1, FGFR1, FGFR2, FHIT, FKBP1A, FNTA, GALE, GATM, GBA1, GC, GM2A, GSK3B, GSR, GSTA1, GSTP1, HDAC8, HK1, HMGCR, HNF4G, HSD11B1, HSD17B1, HSP90AA1, HSPA8, IGF1, IGF1R, IL2, IMPA1, IMPDH2, INSR, ISG20, ITGAL, ITK, JAK3, KDR, KIF11, KIF5B, KYAT1, LCK, LCN2, LDHB, LGALS7, LGALS7B, LPA, LTA4H, LTF, MAOB, MAPK1, MAPK10, MAPK14, MAPK8, MAPKAPK2, MDM2, ME2, MET, MIF, MMP12, MMP13, MMP3, MMP7, MMP8, MTAP, MTHFD1, NMNAT3, NOS3, NPR3, NQO1, NQO2, NR1H2, NR1H3, NR1H4, NR1I2, NR1I3, NR3C2, OAT, OTC, PADI4, PAH, PAK6, PAPSS1, PARP1, PCK1, PDE3B, PDE4B, PDE4D, PDE5A, PDHB, PDK2, PDPK1, PGF, PGR, PIK3CG, PIM1, PLA2G10, PLA2G2A, PLAU, PLG, PLK1, PNMT, PNP, PNPO, PPARA, PPARD, PPARG, PPIA, PPP5C, PRDX5, PRKACA, PRKCQ, PSAP, PSPH, PTK2, PTPN1, PTPN11, PYGL, QPCT, RBP4, REN, RHOA, RIDA, RNASE3, RNASE4, RORA, RTN4R, RXRA, SEC14L2, SELP, SERPINA1, SHBG, SNRPA, SOD2, SORD, SPARC, SRC, STS, SULT1E1, SULT2A1, SULT2B1, SYK, TGFBR1, TGFBR2, TGM2, TGM3, THRB, TK1, TNNC1, TPI1, TRAPPC3, TREM1, TTPA, TTR, TYMS, UCK2, WAS, ZAP70

Column: Table2.xlsx-Sheet1-The_original_data_for_the_color_in_the_MAPK_signal_pathway_by_KEGG_Mapper
Caption: Click here for additional data file
Genes (8): CASP3, FGF1, IGF1, IGF1R, MAPK14, MAPK8, TGFBR1, TGFBR2

Column: Table2.xlsx-Sheet1-Unnamed_1
Caption: Click here for additional data file
Genes (11): CDC42, DUSP6, EGFR, ERBB4, HSPA8, INSR, KDR, MAPK10, MAPKAPK2, PPP5C, PRKACA

Column: Table2.xlsx-Sheet1-Unnamed_2
Caption: Click here for additional data file
Genes (40): ATF2, BDNF, CD14, CSF1, CSF1R, EGF, FAS, FASLG, FGF18, FGF2, FGF23, FGFR3, FOS, HGF, IGF2, IKBKB, IL1A, IL1B, IL1R1, IL1RAP, JUN, JUND, MAP2K4, MYC, MYD88, NFKB1, NGF, PLA2G4A, PRKCA, RAC1, RELA, TGFA, TGFB1, TGFB2, TGFB3, TNF, TNFRSF1A, TP53, TRAF6, VEGFA

Column: Table2.xlsx-Sheet1-Unnamed_5
Caption: Click here for additional data file
Genes (65): AKT1, ATF2, BDNF, CASP3, CD14, CDC42, CSF1, CSF1R, DUSP6, EGF, EGFR, ERBB4, FAS, FASLG, FGF1, FGF18, FGF2, FGF23, FGFR1, FGFR2, FGFR3, FOS, HGF, HSPA8, IGF1, IGF1R, IGF2, IKBKB, IL1A, IL1B, IL1R1, IL1RAP, INSR, JUN, JUND, KDR, MAP2K4, MAPK1, MAPK10, MAPK14, MAPK8, MAPKAPK2, MET, MYC, MYD88, NFKB1, NGF, PGF, PLA2G4A, PPP5C, PRKACA, PRKCA, RAC1, RELA, TGFA, TGFB1, TGFB2, TGFB3, TGFBR1, TGFBR2, TNF, TNFRSF1A, TP53, TRAF6, VEGFA

Column: fphar-13-854215.nxml--Symbol
Caption: 60 overlapped genes were the potential targets for CX anti-OA (entrez IDs shown in **Table 2**)  The detailed entrez IDs of 60 potential targets of CX anti-OALCN2MAPK1MAPK14MAPK8METMIFMMP12MMP13MMP3MMP7MMP8PADI4PARP1PGFPIK3CGPLA2G2APLAUPPARGPRDX5PSAPSERPINA1SOD2SPARCSYKTGFBR1TGFBR2TGM2TPI1TRAPPC3TTR
Genes (29): ADAM17, AKR1C1, AKT1, ALB, ANXA5, AR, BMP2, BMP7, C1S, CASP3, CAT, CTSB, CTSD, CTSK, CYP19A1, DPP4, ELANE, ESR1, F2, FAP, FGF1, FGFR1, FGFR2, GBA1, GSK3B, GSR, IGF1, IGF1R, IL2

Column: fphar-13-854215.nxml--Symbol_1
Genes (30): LCN2, MAPK1, MAPK14, MAPK8, MET, MIF, MMP12, MMP13, MMP3, MMP7, MMP8, PADI4, PARP1, PGF, PIK3CG, PLA2G2A, PLAU, PPARG, PRDX5, PSAP, SERPINA1, SOD2, SPARC, SYK, TGFBR1, TGFBR2, TGM2, TPI1, TRAPPC3, TTR
